Paper: PMC6263041
Gene lists read by software from the paper's tables and supplementary files (Rummagene). Names were converted to human gene symbols, whatever the organism studied; row order is not kept.

Column: 12883_2018_1199_MOESM3_ESM.xlsx-Sheet1-ISG15
Caption: individuals manifested ataxia and cerebellar atrophy, we first detected spinocerebellar ataxia genes (SCA1, 2, **3**)  Table S2. The ataxia gene panel. It is a list of hereditary ataxia-related genes analysed in the proband. (XLSX 16 kb)
Genes (43): AGRN, ALG6, ANGPTL3, ATP13A2, BSND, COL9A2, CPT2, CTH, CTPS1, DDOST, DNAJC6, DOCK7, EIF2B3, GABRD, GJB3, HMGCL, HSPG2, KCNQ4, KIF1B, LDLRAP1, MMACHC, MTHFR, MUTYH, P3H1, PCSK9, PEX10, PGM1, PIK3CD, PINK1, PLEKHG5, PLOD1, POMGNT1, PTCH2, SCP2, SDHB, SELENON, SKI, SLC2A1, ST3GAL3, STIL, SZT2, TMEM240, TNFRSF4

Column: 12883_2018_1199_MOESM3_ESM.xlsx-Sheet1-CANT1
Genes (42): ADAMTS10, AFG3L2, ATP1A3, BLOC1S3, CACNA1A, CTDP1, DCXR, DMAC2, DNM2, DNMT1, EEF2, ERCC1, ERCC2, GAA, GCDH, IL12RB1, JAK3, LAMA1, LDLR, LOXHD1, MALT1, MAN2B1, NDUFS7, NOTCH3, NPC1, OPA3, PEPD, PNPLA6, PRX, RTN2, RYR1, SGSH, SMAD4, SMCHD1, SPART, STK11, SYNE4, TGFB1, TGIF1, TNFRSF11A, TYK2, WDR62

Column: 12883_2018_1199_MOESM3_ESM.xlsx-Sheet1-ATL3
Genes (43): ACAT1, AICDA, ALG8, ALG9, ATM, B4GAT1, CABP2, CACNA1C, CCND1, CD27, CD3D, CD3E, CD3G, CDON, CPT1A, CTSF, DLAT, DPAGT1, DRD2, DYNC2H1, EPS8, FLRT1, FOXRED1, HMBS, IGHMBP2, KCNA1, KCNJ5, LRP5, MEN1, MYO7A, NDUFA9, NDUFS8, PDE6H, PHC1, PYGM, SERPINH1, SLC37A4, SPTBN2, STT3A, TCIRG1, TECTA, VAMP1, WNK1

Column: 12883_2018_1199_MOESM3_ESM.xlsx-Sheet1-MYO3A
Genes (39): ABCC2, ACADSB, ADK, BMPR1A, C10orf105, C10orf53, CCDC6, CDH23, CHAT, COX15, DNA2, EGR2, ERCC6, FAS, FGFR2, HK1, HPS1, HTRA1, INS, LDB3, LGI1, LIPA, LRMDA, MAT1A, MTPAP, MXI1, NCOA4, NFKB2, OAT, PCDH15, PDE6C, PTEN, RET, SMC3, SUFU, TCN2, TH, TWNK, ZFYVE27

Column: 12883_2018_1199_MOESM3_ESM.xlsx-Sheet1-PPP2R2B
Genes (43): ADAMTS2, ARG1, ARSI, ATXN1, B4GALT7, BRD2, CLIC5, CSF1R, CUL7, DST, DTNBP1, ELOVL4, ELOVL5, ENPP1, EYA4, FANCE, FBXO38, FIG4, FOXI1, GABRA1, GABRG2, GM2A, HMMR, LAMA2, LMBRD1, MMUT, MOCS1, NHLRC1, NQO2, NSD1, PEX7, PGM3, POLR1C, PROP1, SERPINB6, SGCD, SH3TC2, SLC17A5, SLC26A2, SLC35A1, SLC36A2, SQSTM1, TCOF1

Column: 12883_2018_1199_MOESM3_ESM.xlsx-Sheet1-ATXN7
Genes (42): ATR, CASR, CCDC50, CEP63, CHMP2B, CLCN2, CLRN1, CNBP, CPOX, DNAJC19, DOK7, EIF2B5, EIF4G1, FGFR3, GATA2, GBE1, GHSR, GNB4, GRXCR1, HGD, HPS3, HTT, IDUA, ILDR1, LIAS, MCCC1, OPA1, PCCB, PIK3CA, PLOD2, POU1F1, PRICKLE2, QDPR, SLC33A1, SRD5A3, TFG, TMEM165, UCHL1, UMPS, UROC1, WDR19, WFS1

Column: 12883_2018_1199_MOESM3_ESM.xlsx-Sheet1-ABAT
Genes (43): AARS1, ABCC6, ACADVL, ACSF3, ALDOA, ANKRD11, ARL6IP1, CD19, CDH1, CIITA, COG4, COG7, CORO1A, CTNS, ENO3, ERCC4, FA2H, FANCA, FUS, GALNS, GNAO1, GRIN2A, JPH3, KARS1, MC1R, MLYCD, OTOA, PAFAH1B1, PHKB, PMM2, PRRT2, SCNN1B, SCNN1G, SERPINF1, SLC13A5, SPG7, TAT, VPS35, WDR81, WWOX, YWHAE, ZFHX3, ZNF276

Column: 12883_2018_1199_MOESM3_ESM.xlsx-Sheet1-CPS1
Genes (43): AGXT, ANO10, ATP2B2, BARD1, BTD, CHRND, CIDEC, COL6A3, COLQ, CRTAP, D2HGDH, DAG1, DES, ERBB4, FLNB, GIGYF2, GLB1, GMPPB, IHH, ITPR1, KIF1A, KLHL40, MLPH, NDUFA10, NGLY1, NHEJ1, OBSL1, PASK, PAX3, PDHB, PPARG, PTH1R, RFT1, SCN11A, SCN5A, SLC25A20, SLC6A20, STT3B, SUMF1, TGFBR2, TMEM43, TMIE, XPC

Column: 12883_2018_1199_MOESM3_ESM.xlsx-Sheet1-GABRA5
Genes (43): ADAMTS17, ADAMTSL3, ALG1, AP4E1, BLM, CACNA1H, CAPN3, CEP152, CHRNA7, CHST14, CLCN7, ETFA, FAH, FANCI, FBN1, HEXA, IFT140, IGF1R, IGFALS, IVD, JMJD8, KBTBD13, KNL1, LIPC, LMF1, MPI, MYO5A, OCA2, PKD1, PLIN1, POLG, SLC12A1, SLC12A6, SLC24A5, SLX4, SMAD3, SPG11, STRA6, TCF12, TSC2, TTBK2, USP8, ZNF592

Column: 12883_2018_1199_MOESM3_ESM.xlsx-Sheet1-NPR2
Genes (43): ABCA1, ALAD, APOB, ASS1, AUH, CDK5RAP2, COL5A1, DHTKD1, DOLK, DYNC2I2, ELP1, ENG, FANCC, FBP1, FXN, GNE, GRHPR, HADHB, KCNT1, KLF11, LRSAM1, MUSK, NBAS, OPTN, OTOF, PHYH, POMT1, PTCH1, ROR2, SARDH, SETX, SPTAN1, SPTLC1, SURF1, TGFBR1, TJP2, TMC1, TNC, TPRN, VPS13A, WDR35, WHRN, XPA

Column: 12883_2018_1199_MOESM3_ESM.xlsx-Sheet1-SIX3
Genes (41): ACADL, ACVR1, AGPS, ALS2, CACNB4, CASP8, CHRNA1, CNGA3, COG6, COL3A1, COL5A2, DCTN1, DYSF, FANCL, GAD1, GFPT1, GGCX, GLI2, HIBCH, HSPD1, ICOS, LIMS2, MCEE, MMADHC, MOGS, MPV17, MSH6, NEB, NEUROD1, PGAP1, PNPT1, PROC, REEP1, SCN1A, SCN2A, SCN9A, SLC3A1, STAT1, TTC21B, TTN, XDH

Column: 12883_2018_1199_MOESM3_ESM.xlsx-Sheet1-PLA2G6
Genes (42): ABCB7, AFF2, ARSA, ATP7A, ATRX, AVPR2, BCOR, BRWD3, BTK, CASK, CDKL5, COL4A5, COL4A6, DMD, EFHC2, EP300, FLNA, FMR1, GLA, GRIA3, HDAC8, IL1RAPL1, IQSEC2, KDM6A, KIF4A, LAMP2, MYH9, NAGA, NR4A2, OCRL, OFD1, PHKA1, POU3F4, SBF1, SLC16A2, SLC9A6, SMC1A, SOX10, TRIOBP, TYMP, UBA1, USP9X

Column: 12883_2018_1199_MOESM3_ESM.xlsx-Sheet1-ATXN8OS
Genes (43): ALDH6A1, ATL1, ATXN3, BMP4, CCDC88C, CFL2, CLN5, COCH, COL4A1, COL4A2, DDHD1, DYNC1H1, EDNRB, ESRRB, EWSR1, FANCM, FLVCR2, GABRB3, GALC, GCH1, GOLGA5, GPHN, INF2, KLHL1, L2HGDH, LTBP2, MGAT2, MLH3, MYH7, NIN, NIPA1, PCCA, POMT2, PSEN1, PYGL, RB1, SLC7A7, SPTB, SPTLC2, SYNE2, TECPR2, TRIP11, ZFYVE26

Column: 12883_2018_1199_MOESM3_ESM.xlsx-Sheet1-BLK
Genes (43): ANK1, APTX, ASAH1, BMP1, C9orf72, CDKN2A, CHRNA2, CNGB3, DDHD2, EPHX2, EXT1, FGFR1, GBA2, GDAP1, GLDC, GPIHBP1, GRHL2, HGSNAT, IKBKB, KANK1, KCNQ3, MSR1, NBN, NDUFAF6, NEFL, OPLAH, PCM1, PEX2, PRKDC, RAD21, RECQL4, RRM2B, SIGMAR1, SLC25A15, SUCLA2, TNFRSF11B, TNFSF11, TPM2, TRPS1, TTPA, VCP, WASHC5, WRN

Column: 12883_2018_1199_MOESM3_ESM.xlsx-Sheet1-BCL10
Genes (43): AGL, AMPD2, AP4B1, APOA2, ASPM, ATP1A2, B3GALNT2, CACNA1S, CD46, CFH, CNTN2, COL11A1, COQ8A, CR2, CTSK, DBT, DPYD, ECM1, F5, FLVCR1, GJC2, GNAT2, GNPAT, LHX4, LMNA, LYST, MPZ, MR1, MTR, NTRK1, PHGDH, PRCC, RAB3GAP2, RFX5, RIT1, RNASEL, SDHC, SERPINC1, SPTA1, TGFB2, TRIM33, USH2A, VANGL2

Column: 12883_2018_1199_MOESM3_ESM.xlsx-Sheet1-DMPK
Genes (42): ABHD12, ADA, ARFGEF2, CCDC8, CD40, CHCHD10, CHRNA4, COL6A1, COL6A2, COL9A3, CST3, CTSA, CYP24A1, DNMT3B, ETFB, FOXA2, FTCD, GNAS, HPS4, IFNGR2, JAG1, KCNC3, KCNQ2, MGME1, MYH14, NOP56, PANK2, PCNT, PEX26, PLCB1, PRKCG, PRODH, SLC52A3, SNTA1, SS18L1, SYNJ1, TBX1, TGM6, THBD, TMPRSS3, TNNT1, ZNF335

Column: 12883_2018_1199_MOESM3_ESM.xlsx-Sheet1-GYS2
Genes (43): ACADS, ACVRL1, AQP2, ATP8A2, ATXN2, B4GALNT1, COL2A1, CPAP, DEPDC5, EIF2B1, GJB2, GNPTAB, GNS, HAL, HMGA2, HNF1A, HPD, IFNG, ITGA7, KIF5A, KMT2D, KRAS, LEMD3, LRRK2, MSRB3, MTRFR, MYO1A, ORAI1, OTOGL, P2RX2, PAH, PFKM, POLR1D, POLR3B, PRICKLE1, PRPH, PTPRQ, SACS, SCN8A, SGCG, SUOX, TRPV4, VDR

Column: 12883_2018_1199_MOESM3_ESM.xlsx-Sheet1-KCNQ1OT1
Genes (41): ABCC8, ADGRV1, ALX4, AMPD3, ANO3, ANO5, AP3B1, APC, ARSB, CHEK2, CYP2R1, DDB1, DDB2, EXT2, FANCF, GRXCR2, HARS1, HBB, HEXB, HPS5, HSD17B4, KCNJ11, KCNQ1, LARGE1, LDHA, MYOT, OTOG, PEX16, POU4F3, RAG1, RAPSN, SAR1B, SBF2, SLC22A5, SLC35C1, SLC39A13, SLC6A5, SMPD1, STIM1, TPP1, USH1C

Column: 12883_2018_1199_MOESM3_ESM.xlsx-Sheet1-IFNGR1
Genes (40): AKAP9, AP4M1, CARD11, CAV1, CCM2, CFTR, COG5, COL1A2, DLD, EPM2A, ESR1, FLNC, GCK, GLI3, GRM1, GSDME, GUSB, HGF, HIP1, HYCC1, IFRD1, KCTD7, KRIT1, LAMB1, LPA, MET, PAX4, PEX1, PMS2, POR, POT1, POU6F2, PRKN, RELN, SERAC1, SLC25A13, SNX10, SUGCT, SYNE1, TBP

Column: 12883_2018_1199_MOESM3_ESM.xlsx-Sheet1-SCARB2
Genes (40): ADH1C, AGA, AMACR, ANK2, ARHGEF28, CCT5, CFI, CYP2U1, DMP1, ERCC8, ETFDH, FBXO7, GHR, GLRB, GRID2, HADH, HSPB3, IL7R, LRBA, MANBA, MARVELD2, MCCC2, MFSD8, MTRR, MTTP, NDUFAF2, NDUFS4, NEK1, NIPBL, PALLD, PIK3R1, PKD2, RETREG1, SLC1A3, SLC45A2, SLC6A19, SLC6A3, TERT, TRAPPC11, ZFR

Column: 12883_2018_1199_MOESM3_ESM.xlsx-Sheet1-TP53
Genes (40): ACOX1, ALDH3A2, BRAF, BRIP1, CCL2, CLCN1, COASY, COG1, COL1A1, COX10, DNAJB6, DYNC2I1, FKBP10, FLCN, GFAP, GOSR2, GRN, HNF1B, HOXB1, KCNH2, LMBR1, MAPT, MCPH1, MYO15A, NAGLU, NAGS, PHB1, PIK3R5, RAD51D, RAI1, SCN4A, SGCA, SLC46A1, SLC4A1, STAT5B, TCAP, TNFRSF13B, TNPO3, TRIM24, XYLT2

Column: 12883_2018_1199_MOESM5_ESM.xlsx-Supplementary_Table_5_The_index-Gene_refGene
Caption: The first was a four bases insertion heterozygous mutation (4bIM) between chr16:89**5**  Table S4. Variation annotations of the proband. It is an excel table containing the detailed annotations of all the variations validated in the proband. (XLSX 4239 kb)
Genes (953): AARS1, ABAT, ABCA1, ABCB7, ABCC2, ABCC6, ABCC8, ABCD1, ABHD12, ACADL, ACADS, ACADSB, ACADVL, ACAT1, ACOX1, ACSF3, ACTG1, ACVR1, ACVRL1, ADA, ADAMTS10, ADAMTS17, ADAMTS2, ADAMTSL3, ADGRV1, ADH1C, ADK, AFF2, AFG3L2, AGA, AGL, AGPS, AGRN, AGXT, AICDA, AKAP9, ALAD, ALDH3A2, ALDH5A1, ALDH6A1, ALDOA, ALG1, ALG6, ALG8, ALG9, ALS2, ALX4, AMACR, AMPD2, AMPD3, ANGPTL3, ANK1, ANK2, ANKRD11, ANO10, ANO3, ANO5, AP3B1, AP4B1, AP4E1, AP4M1, AP4S1, APC, APOA2, APOB, APTX, AQP2, ARFGEF2, ARG1, ARHGEF28, ARL6IP1, ARSA, ARSB, ARSI, ARSL, ASAH1, ASPM, ASS1, ATL1, ATL3, ATM, ATP13A2, ATP1A2, ATP1A3, ATP2B2, ATP7A, ATP7B, ATP8A2, ATR, ATRX, ATXN1, ATXN2, ATXN3, ATXN7, AUH, AVPR2, B3GALNT2, B4GALNT1, B4GALT7, B4GAT1, BARD1, BCL10, BCOR, BLK, BLM, BLOC1S3, BMP1, BMP4, BMPR1A, BRAF, BRCA2, BRD2, BRIP1, BRWD3, BSND, BTD, BTK, C10orf105, C10orf53, C3, C9orf72, CABP2, CACNA1A, CACNA1C, CACNA1H, CACNA1S, CACNB4, CANT1, CAPN3, CARD11, CASK, CASP8, CASR, CAT, CAV1, CCDC50, CCDC6, CCDC8, CCDC88C, CCL2, CCM2, CCND1, CCT5, CD19, CD27, CD3D, CD3E, CD3G, CD40, CD46, CDH1, CDH23, CDK5RAP2, CDKL5, CDKN2A, CDON, CEL, CEP152, CEP63, CFH, CFHR1, CFHR3, CFI, CFL2, CFTR, CHAT, CHCHD10, CHEK2, CHMP2B, CHRNA1, CHRNA2, CHRNA4, CHRNA7, CHRND, CHST14, CIDEC, CIITA, CLCN1, CLCN2, CLCN7, CLCNKA, CLCNKB, CLIC5, CLN5, CLRN1, CNBP, CNGA3, CNGB3, CNTN2, COASY, COCH, COG1, COG4, COG5, COG6, COG7, COL11A1, COL1A1, COL1A2, COL2A1, COL3A1, COL4A1, COL4A2, COL4A3, COL4A4, COL4A5, COL4A6, COL5A1, COL5A2, COL6A1, COL6A2, COL6A3, COL9A2, COL9A3, COLQ, COQ8A, CORO1A, COX10, COX15, CP, CPAP, CPOX, CPS1, CPT1A, CPT2, CR2, CRTAP, CSF1R, CSHL1, CST3, CTDP1, CTH, CTNS, CTPS1, CTSA, CTSF, CTSK, CUL7, CYP21A2, CYP24A1, CYP2R1, CYP2U1, D2HGDH, DAG1, DBT, DCLRE1C, DCTN1, DCXR, DDB1, DDB2, DDHD1, DDHD2, DDOST, DEPDC5, DES, DHTKD1, DLAT, DLD, DMAC2, DMD, DMP1, DMPK, DNA2, DNAJB6, DNAJC19, DNAJC6, DNM2, DNMT1, DNMT3B, DOCK7, DOK7, DOLK, DPAGT1, DPYD, DRD2, DSE, DST, DTNBP1, DYNC1H1, DYNC2H1, DYNC2I1, DYNC2I2, DYSF, ECM1, EDNRB, EEF2, EFHC2, EGR2, EIF2B1, EIF2B3, EIF2B5, EIF4G1, ELOVL4, ELOVL5, ELP1, ENG, ENO3, ENPP1, EP300, EPHX2, EPM2A, EPS8, ERBB4, ERCC1, ERCC2, ERCC4, ERCC6, ERCC8, ESPN, ESR1, ESRRB, ETFA, ETFB, ETFDH, EWSR1, EXT1, EXT2, EYA4, F5, F8, FA2H, FAH, FANCA, FANCC, FANCD2, FANCE, FANCF, FANCI, FANCL, FANCM, FAS, FBN1, FBP1, FBXO38, FBXO7, FCGR3A, FGD1, FGFR1, FGFR2, FGFR3, FIG4, FKBP10, FLCN, FLNA, FLNB, FLNC, FLRT1, FLVCR1, FLVCR2, FMR1, FOXA2, FOXI1, FOXRED1, FRG1, FTCD, FUS, FXN, GAA, GABRA1, GABRA5, GABRB3, GABRD, GABRG2, GAD1, GALC, GALNS, GATA2, GBA2, GBE1, GCDH, GCH1, GCK, GCSH, GDAP1, GFAP, GFPT1, GGCX, GHR, GHSR, GIGYF2, GJB2, GJB3, GJC2, GLA, GLB1, GLDC, GLI2, GLI3, GLRB, GM2A, GMPPB, GNAO1, GNAQ, GNAS, GNAT2, GNB4, GNE, GNMT, GNPAT, GNPTAB, GNS, GOLGA5, GOSR2, GPHN, GPIHBP1, GRHL2, GRHPR, GRIA3, GRID2, GRIN2A, GRM1, GRN, GRXCR1, GRXCR2, GSDME, GUSB, GYS2, HADH, HADHB, HAL, HARS1, HBB, HDAC8, HEXA, HEXB, HGD, HGF, HGSNAT, HIBCH, HIP1, HK1, HLA-DQB1, HMBS, HMGA2, HMGCL, HMMR, HNF1A, HNF1B, HOXB1, HPD, HPS1, HPS3, HPS4, HPS5, HSD17B4, HSPB3, HSPD1, HSPG2, HTRA1, HTT, HYCC1, ICOS, IDUA, IFNG, IFNGR1, IFNGR2, IFRD1, IFT140, IGF1R, IGFALS, IGHMBP2, IHH, IKBKB, IL12RB1, IL1RAPL1, IL21, IL7R, ILDR1, INF2, INS, INS-IGF2, IQSEC2, ISG15, ITGA7, ITPR1, IVD, JAG1, JAK3, JMJD8, JPH3, KANK1, KARS1, KBTBD13, KCNA1, KCNC3, KCNH2, KCNJ11, KCNJ5, KCNQ1, KCNQ2, KCNQ3, KCNQ4, KCNT1, KCTD7, KDM6A, KIF1A, KIF1B, KIF1C, KIF4A, KIF5A, KLF11, KLHL1, KLHL40, KMT2D, KNL1, KRAS, KRIT1, L2HGDH, LAMA1, LAMA2, LAMB1, LAMP2, LARGE1, LCT, LDB3, LDHA, LDLR, LDLRAP1, LEMD3, LGI1, LHX4, LIAS, LIMS2, LIPA, LIPC, LMBR1, LMBRD1, LMF1, LMNA, LOXHD1, LPA, LRBA, LRMDA, LRP5, LRRK2, LRSAM1, LTBP2, LYST, MALT1, MAN2B1, MANBA, MAPT, MARVELD2, MAT1A, MC1R, MCCC1, MCCC2, MCEE, MCPH1, MECP2, MEN1, MET, MFSD8, MGAT2, MGME1, MLH3, MLPH, MLYCD, MMACHC, MMADHC, MMUT, MOCS1, MOGS, MPI, MPV17, MPZ, MR1, MSH2, MSH6, MSR1, MSRB3, MSX2, MTHFR, MTPAP, MTR, MTRFR, MTRR, MTTP, MUSK, MUTYH, MXI1, MYH14, MYH7, MYH9, MYO15A, MYO1A, MYO3A, MYO5A, MYO7A, MYOT, NAGA, NAGLU, NAGS, NBAS, NBN, NCOA4, NDUFA10, NDUFA9, NDUFAF2, NDUFAF6, NDUFS4, NDUFS7, NDUFS8, NEB, NEFH, NEFL, NEK1, NEUROD1, NF1, NFKB2, NGLY1, NHEJ1, NHLRC1, NIN, NIPA1, NIPBL, NOP56, NOTCH2, NOTCH3, NPC1, NPR2, NQO2, NR4A2, NSD1, NTRK1, OAT, OBSL1, OCA2, OCRL, OFD1, OPA1, OPA3, OPLAH, OPTN, ORAI1, OTOA, OTOF, OTOG, OTOGL, P2RX2, P3H1, PAFAH1B1, PAH, PALLD, PANK2, PASK, PAX3, PAX4, PCCA, PCCB, PCDH15, PCM1, PCNT, PCSK9, PDE6C, PDE6H, PDHB, PEPD, PEX1, PEX10, PEX16, PEX2, PEX26, PEX7, PFKM, PGAP1, PGM1, PGM3, PHB1, PHC1, PHGDH, PHKA1, PHKB, PHYH, PIK3CA, PIK3CD, PIK3R1, PIK3R5, PINK1, PKD1, PKD2, PLA2G6, PLCB1, PLEKHG5, PLIN1, PLOD1, PLOD2, PMM2, PMS2, PNPLA6, PNPT1, POLG, POLR1C, POLR1D, POLR3B, POMGNT1, POMT1, POMT2, POR, POT1, POU1F1, POU3F4, POU4F3, POU6F2, PPARG, PPP2R2B, PRCC, PRICKLE1, PRICKLE2, PRKCG, PRKDC, PRKN, PROC, PRODH, PROP1, PROS1, PRPH, PRRT2, PRSS1, PRX, PSEN1, PTCH1, PTCH2, PTEN, PTH1R, PTPRQ, PYGL, PYGM, QDPR, RAB3GAP2, RAD21, RAD51D, RAG1, RAI1, RAPSN, RB1, RECQL4, REEP1, RELN, RET, RETREG1, RFT1, RFX5, RIT1, RNASEL, ROR2, RRM2B, RTN2, RYR1, SACS, SAR1B, SARDH, SBF1, SBF2, SCARB2, SCN11A, SCN1A, SCN2A, SCN4A, SCN5A, SCN8A, SCN9A, SCNN1B, SCNN1G, SCP2, SDHA, SDHB, SDHC, SELENON, SERAC1, SERPINB6, SERPINC1, SERPINF1, SERPINH1, SETX, SGCA, SGCD, SGCG, SGSH, SH3TC2, SI, SIGMAR1, SIX3, SKI, SLC12A1, SLC12A6, SLC13A5, SLC16A2, SLC17A5, SLC1A3, SLC22A5, SLC24A5, SLC25A13, SLC25A15, SLC25A20, SLC26A2, SLC2A1, SLC33A1, SLC35A1, SLC35C1, SLC36A2, SLC37A4, SLC39A13, SLC3A1, SLC45A2, SLC46A1, SLC4A1, SLC52A3, SLC6A19, SLC6A20, SLC6A3, SLC6A5, SLC7A7, SLC9A6, SLX4, SMAD3, SMAD4, SMC1A, SMC3, SMCHD1, SMPD1, SNTA1, SNX10, SOX10, SP7, SPART, SPG11, SPG7, SPTA1, SPTAN1, SPTB, SPTBN2, SPTLC1, SPTLC2, SQSTM1, SRD5A3, SS18L1, ST3GAL3, STAT1, STAT5B, STIL, STIM1, STK11, STRA6, STRC, STT3A, STT3B, SUCLA2, SUFU, SUGCT, SUMF1, SUOX, SURF1, SYNE1, SYNE2, SYNE4, SYNJ1, SZT2, TAT, TBP, TBX1, TBXT, TCAP, TCF12, TCIRG1, TCN2, TCOF1, TECPR2, TECTA, TERT, TFG, TGFB1, TGFB2, TGFBR1, TGFBR2, TGIF1, TGM6, TH, THBD, TJP2, TMC1, TMEM165, TMEM240, TMEM43, TMIE, TMPRSS3, TNC, TNFRSF11A, TNFRSF11B, TNFRSF13B, TNFRSF4, TNFSF11, TNNT1, TNPO3, TP53, TPM2, TPP1, TPRN, TRAPPC11, TRIM24, TRIM33, TRIOBP, TRIP11, TRPS1, TRPV4, TSC1, TSC2, TTBK2, TTC21B, TTN, TTPA, TUBA1A, TWNK, TYK2, TYMP, UBA1, UCHL1, UMPS, UROC1, USH1C, USH2A, USP8, USP9X, VAMP1, VANGL2, VCP, VDR, VPS13A, VPS35, WASHC5, WDR19, WDR35, WDR62, WDR81, WFS1, WHRN, WNK1, WRN, WT1, WWOX, XDH, XPA, XPC, XYLT2, YWHAE, ZFHX3, ZFR, ZFYVE26, ZFYVE27, ZNF141, ZNF276, ZNF335, ZNF592

Column: 12883_2018_1199_MOESM5_ESM.xlsx-Supplementary_Table_5_The_index-Symbol
Genes (943): AARS1, ABAT, ABCA1, ABCB7, ABCC2, ABCC6, ABCC8, ABCD1, ABHD12, ACADL, ACADS, ACADSB, ACADVL, ACAT1, ACOX1, ACSF3, ACTG1, ACVR1, ACVRL1, ADA, ADAMTS10, ADAMTS17, ADAMTS2, ADAMTSL3, ADGRV1, ADH1C, ADK, AFF2, AFG3L2, AGA, AGL, AGPS, AGRN, AGXT, AICDA, AKAP9, ALAD, ALDH3A2, ALDH5A1, ALDH6A1, ALDOA, ALG1, ALG6, ALG8, ALG9, ALS2, ALX4, AMACR, AMPD2, AMPD3, ANGPTL3, ANK1, ANK2, ANKRD11, ANO10, ANO3, ANO5, AP3B1, AP4B1, AP4E1, AP4M1, AP4S1, APC, APOA2, APOB, APTX, AQP2, ARFGEF2, ARG1, ARHGEF28, ARL6IP1, ARSA, ARSB, ARSI, ARSL, ASAH1, ASPM, ASS1, ATL1, ATL3, ATM, ATP13A2, ATP1A2, ATP1A3, ATP2B2, ATP7A, ATP7B, ATP8A2, ATR, ATRX, ATXN1, ATXN2, ATXN3, ATXN7, AUH, AVPR2, B3GALNT2, B4GALNT1, B4GALT7, B4GAT1, BARD1, BCL10, BCOR, BLK, BLM, BLOC1S3, BMP1, BMP4, BMPR1A, BRAF, BRCA2, BRD2, BRIP1, BRWD3, BSND, BTD, BTK, C10orf105, C10orf53, C3, C9orf72, CABP2, CACNA1A, CACNA1C, CACNA1H, CACNA1S, CACNB4, CANT1, CAPN3, CARD11, CASK, CASP8, CASR, CAT, CAV1, CCDC50, CCDC6, CCDC8, CCDC88C, CCL2, CCM2, CCND1, CCT5, CD19, CD27, CD3D, CD3E, CD3G, CD40, CD46, CDH1, CDH23, CDK5RAP2, CDKL5, CDKN2A, CDON, CEL, CEP152, CEP63, CFH, CFHR1, CFHR3, CFI, CFL2, CFTR, CHAT, CHCHD10, CHEK2, CHMP2B, CHRNA1, CHRNA2, CHRNA4, CHRNA7, CHRND, CHST14, CIDEC, CIITA, CLCN1, CLCN2, CLCN7, CLCNKA, CLCNKB, CLIC5, CLN5, CLRN1, CNBP, CNGA3, CNGB3, CNTN2, COASY, COCH, COG1, COG4, COG5, COG6, COG7, COL11A1, COL1A1, COL1A2, COL2A1, COL3A1, COL4A1, COL4A2, COL4A3, COL4A4, COL4A5, COL4A6, COL5A1, COL5A2, COL6A1, COL6A2, COL6A3, COL9A2, COL9A3, COLQ, CORO1A, COX10, COX15, CP, CPAP, CPOX, CPS1, CPT1A, CPT2, CR2, CRTAP, CSF1R, CSHL1, CST3, CTDP1, CTH, CTNS, CTPS1, CTSA, CTSF, CTSK, CUL7, CYP21A2, CYP24A1, CYP2R1, CYP2U1, D2HGDH, DAG1, DBT, DCLRE1C, DCTN1, DCXR, DDB1, DDB2, DDHD1, DDHD2, DDOST, DEPDC5, DES, DHTKD1, DLAT, DLD, DMAC2, DMD, DMP1, DMPK, DNA2, DNAJB6, DNAJC19, DNAJC6, DNM2, DNMT1, DNMT3B, DOCK7, DOK7, DOLK, DPAGT1, DPYD, DRD2, DSE, DST, DTNBP1, DYNC1H1, DYNC2H1, DYNC2I1, DYNC2I2, DYSF, ECM1, EDNRB, EEF2, EFHC2, EGR2, EIF2B1, EIF2B3, EIF2B5, EIF4G1, ELOVL4, ELOVL5, ENG, ENO3, ENPP1, EP300, EPHX2, EPM2A, EPS8, ERBB4, ERCC1, ERCC2, ERCC4, ERCC6, ERCC8, ESPN, ESR1, ESRRB, ETFA, ETFB, ETFDH, EWSR1, EXT1, EXT2, EYA4, F5, F8, FA2H, FAH, FANCA, FANCC, FANCD2, FANCE, FANCF, FANCI, FANCL, FANCM, FAS, FBN1, FBP1, FBXO38, FBXO7, FCGR3A, FGD1, FGFR1, FGFR2, FGFR3, FIG4, FKBP10, FLCN, FLNA, FLNB, FLNC, FLRT1, FLVCR1, FLVCR2, FMR1, FOXA2, FOXI1, FOXRED1, FRG1, FTCD, FUS, FXN, GAA, GABRA1, GABRA5, GABRB3, GABRD, GABRG2, GAD1, GALC, GALNS, GATA2, GBA2, GBE1, GCDH, GCH1, GCK, GCSH, GDAP1, GFAP, GFPT1, GGCX, GHR, GHSR, GIGYF2, GJB2, GJB3, GJC2, GLA, GLB1, GLDC, GLI2, GLI3, GLRB, GM2A, GMPPB, GNAO1, GNAQ, GNAS, GNAT2, GNB4, GNE, GNMT, GNPAT, GNPTAB, GNS, GOLGA5, GOSR2, GPHN, GPIHBP1, GRHL2, GRHPR, GRIA3, GRID2, GRIN2A, GRM1, GRN, GRXCR1, GRXCR2, GSDME, GUSB, GYS2, HADH, HADHB, HAL, HARS1, HBB, HDAC8, HEXA, HEXB, HGD, HGF, HGSNAT, HIBCH, HIP1, HK1, HLA-DQB1, HMBS, HMGA2, HMGCL, HMMR, HNF1A, HNF1B, HOXB1, HPD, HPS1, HPS3, HPS4, HPS5, HSD17B4, HSPB3, HSPD1, HSPG2, HTRA1, HTT, HYCC1, ICOS, IDUA, IFNG, IFNGR1, IFNGR2, IFRD1, IFT140, IGF1R, IGFALS, IGHMBP2, IHH, IKBKB, IL12RB1, IL1RAPL1, IL21, IL7R, ILDR1, INF2, INS, INS-IGF2, IQSEC2, ISG15, ITGA7, ITPR1, IVD, JAG1, JAK3, JMJD8, JPH3, KANK1, KARS1, KBTBD13, KCNA1, KCNC3, KCNH2, KCNJ11, KCNJ5, KCNQ1, KCNQ2, KCNQ3, KCNQ4, KCNT1, KCTD7, KDM6A, KIF1A, KIF1B, KIF1C, KIF4A, KIF5A, KLF11, KLHL1, KLHL40, KMT2D, KRAS, KRIT1, L2HGDH, LAMA1, LAMA2, LAMB1, LAMP2, LCT, LDB3, LDHA, LDLR, LDLRAP1, LEMD3, LGI1, LHX4, LIAS, LIMS2, LIPA, LIPC, LMBR1, LMBRD1, LMF1, LMNA, LOXHD1, LPA, LRBA, LRP5, LRRK2, LRSAM1, LTBP2, LYST, MALT1, MAN2B1, MANBA, MAPT, MARVELD2, MAT1A, MC1R, MCCC1, MCCC2, MCEE, MCPH1, MECP2, MEN1, MET, MFSD8, MGAT2, MGME1, MLH3, MLPH, MLYCD, MMACHC, MMADHC, MMUT, MOCS1, MOGS, MPI, MPV17, MPZ, MR1, MSH2, MSH6, MSR1, MSRB3, MSX2, MTHFR, MTPAP, MTR, MTRFR, MTRR, MTTP, MUSK, MUTYH, MXI1, MYH14, MYH7, MYH9, MYO15A, MYO1A, MYO3A, MYO5A, MYO7A, MYOT, NAGA, NAGLU, NAGS, NBAS, NBN, NCOA4, NDUFA10, NDUFA9, NDUFAF2, NDUFAF6, NDUFS4, NDUFS7, NDUFS8, NEB, NEFH, NEFL, NEK1, NEUROD1, NF1, NFKB2, NGLY1, NHEJ1, NHLRC1, NIN, NIPA1, NIPBL, NOP56, NOTCH2, NOTCH3, NPC1, NPR2, NQO2, NR4A2, NSD1, NTRK1, OAT, OBSL1, OCA2, OCRL, OFD1, OPA1, OPA3, OPLAH, OPTN, ORAI1, OTOA, OTOF, OTOG, OTOGL, P2RX2, P3H1, PAFAH1B1, PAH, PALLD, PANK2, PASK, PAX3, PAX4, PCCA, PCCB, PCDH15, PCM1, PCNT, PCSK9, PDE6C, PDE6H, PDHB, PEPD, PEX1, PEX10, PEX16, PEX2, PEX26, PEX7, PFKM, PGAP1, PGM1, PGM3, PHB1, PHC1, PHGDH, PHKA1, PHKB, PHYH, PIK3CA, PIK3CD, PIK3R1, PIK3R5, PINK1, PKD1, PKD2, PLA2G6, PLCB1, PLEKHG5, PLIN1, PLOD1, PLOD2, PMM2, PMS2, PNPLA6, PNPT1, POLG, POLR1C, POLR1D, POLR3B, POMGNT1, POMT1, POMT2, POR, POT1, POU1F1, POU3F4, POU4F3, POU6F2, PPARG, PPP2R2B, PRCC, PRICKLE1, PRICKLE2, PRKCG, PRKDC, PROC, PRODH, PROP1, PROS1, PRPH, PRRT2, PRSS1, PRX, PSEN1, PTCH1, PTCH2, PTEN, PTH1R, PTPRQ, PYGL, PYGM, QDPR, RAB3GAP2, RAD21, RAD51D, RAG1, RAI1, RAPSN, RB1, RECQL4, REEP1, RELN, RET, RFT1, RFX5, RIT1, RNASEL, ROR2, RRM2B, RTN2, RYR1, SACS, SAR1B, SARDH, SBF1, SBF2, SCARB2, SCN11A, SCN1A, SCN2A, SCN4A, SCN5A, SCN8A, SCN9A, SCNN1B, SCNN1G, SCP2, SDHA, SDHB, SDHC, SERAC1, SERPINB6, SERPINC1, SERPINF1, SERPINH1, SETX, SGCA, SGCD, SGCG, SGSH, SH3TC2, SI, SIGMAR1, SIX3, SKI, SLC12A1, SLC12A6, SLC13A5, SLC16A2, SLC17A5, SLC1A3, SLC22A5, SLC24A5, SLC25A13, SLC25A15, SLC25A20, SLC26A2, SLC2A1, SLC33A1, SLC35A1, SLC35C1, SLC36A2, SLC37A4, SLC39A13, SLC3A1, SLC45A2, SLC46A1, SLC4A1, SLC52A3, SLC6A19, SLC6A20, SLC6A3, SLC6A5, SLC7A7, SLC9A6, SLX4, SMAD3, SMAD4, SMC1A, SMC3, SMCHD1, SMPD1, SNTA1, SNX10, SOX10, SP7, SPART, SPG11, SPG7, SPTA1, SPTAN1, SPTB, SPTBN2, SPTLC1, SPTLC2, SQSTM1, SRD5A3, SS18L1, ST3GAL3, STAT1, STAT5B, STIL, STIM1, STK11, STRA6, STRC, STT3A, STT3B, SUCLA2, SUFU, SUGCT, SUMF1, SUOX, SURF1, SYNE1, SYNE2, SYNE4, SYNJ1, SZT2, TAT, TBP, TBX1, TBXT, TCAP, TCF12, TCIRG1, TCN2, TCOF1, TECPR2, TECTA, TERT, TFG, TGFB1, TGFB2, TGFBR1, TGFBR2, TGIF1, TGM6, TH, THBD, TJP2, TMC1, TMEM165, TMEM240, TMEM43, TMIE, TMPRSS3, TNC, TNFRSF11A, TNFRSF11B, TNFRSF13B, TNFRSF4, TNFSF11, TNNT1, TNPO3, TP53, TPM2, TPP1, TPRN, TRAPPC11, TRIM24, TRIM33, TRIOBP, TRIP11, TRPS1, TRPV4, TSC1, TSC2, TTBK2, TTC21B, TTN, TTPA, TUBA1A, TYK2, TYMP, UBA1, UCHL1, UMPS, UROC1, USH1C, USH2A, USP8, USP9X, VAMP1, VANGL2, VCP, VDR, VPS13A, VPS35, WDR19, WDR35, WDR62, WDR81, WFS1, WHRN, WNK1, WRN, WT1, WWOX, XDH, XPA, XPC, XYLT2, YWHAE, ZFHX3, ZFR, ZFYVE26, ZFYVE27, ZNF141, ZNF276, ZNF335, ZNF592

Column: 12883_2018_1199_MOESM1_ESM.docx-0-Disease
Caption: three affected individuals manifested ataxia and cerebellar atrophy, we first detected spinocerebellar ataxia genes (SCA**1**)  Table S1. Dynamic mutation test results. It shows the triple nucleotide (CAG) repeat numbers of the spinocerebellar ataxia-related genes (SCA1, SCA2, SCA3, SCA6, SCA7, SCA12 and SCA17) in the proband. (DOCX 22 kb)
Genes (6): ATXN1, ATXN3, ATXN7, CACNA1A, PPP2R2B, TBP

Column: 12883_2018_1199_MOESM1_ESM.docx-0-Gene
Genes (7): ATXN1, ATXN2, ATXN3, ATXN7, CACNA1A, PPP2R2B, TBP
